Paper: PMC4418745
Source: Rummagene, which extracts columns of genes from supplementary tables. Genes are given as human symbols even where the study used another organism, and not in the table's order.

Column: pone.0125968.pdf-3-Unnamed_0
Genes (9): TNF CCL2 LEP ADIPOR1 INSR ADIPOQ RBP4 ADIPOR2 SCD
